Paper: PMC5943930
Source: Rummagene, which extracts columns of genes from supplementary tables. Genes are given as human symbols even where the study used another organism, and not in the table's order.

Column: molecules-23-00029.nxml--C12_Derived_Compound
Caption: compounds (herein named D1–D8) (Table S3) and also assessed their effect as XccFPR inhibitors (**Table 2**)  Effect of C12 derived hits on the NADPH-dependent DCPIP diaphorase activity of XccFPR. Kinetic measurements carried out at 25 °C, in 50 mM Tris/HCl, 2% DMSO, pH 8.0, using 20 nM XccFPR, with saturating DCPIP (95 μM) and NADPH (50 μM), and varying the compounds concentration in the 0–800 μM range (n > 2, means ± SD). IC50 and ICmax stand for the concentration of the compound causing 50% enzyme inhibition and maximal inhibition, respectively. All shown XccFPR inhibition percentages at ICmax are statistically significant (***, p < 0.0001)D1D2D3D4D5D6D7D8
Genes (5): MAB21L3, ACKR2, DIO2, DIO3, UBA7

Column: molecules-23-00029-s001.docx-1-HIT
Caption: Click here for additional data file
Genes (19): C6, BBS9, NUCLEOLIN, C2, C5, POLR3F, MIEN1, TBL1XR1, C12orf57, C3, POLR3G, PLAC8, C7, C4A, C9, SUPT20H, CD82, CKLF, POLR3H
